Paper: PMC10025971 (part 13 of 16)
Source: Rummagene, which extracts columns of genes from supplementary tables. Genes are given as human symbols even where the study used another organism, and not in the table's order.

Column: mmc16.xlsx-LAML-Var2
Caption: Table S15. DNA methylation changes of mRNA in the high CPI group across TCGA 33 cancer types, related to Figure 5
Genes (1517): A2M A2ML1 AACS AADACL3 ABCA12 ABCA8 ABCA9 ABCB11 ABCG8 ABHD16B ABHD18 ABI2 ABI3BP ABLIM1 ACADVL ACKR1 ACOX3 ACP6 ACR ACRV1 ACSM4 ACSM6 ACSS2 ACTBL2 ACTL7B ACTL9 ACTR8 ADAM18 ADAM2 ADAM28 ADAM30 ADAMTS7 ADAMTS8 ADARB1 ADGRF3 ADIPOQ ADIRF ADM2 ADM5 ADORA3 ADPGK ADSS1 AGK AGPAT2 AGRP AHSG AIF1 AKAP14 AKAP3 AKAP7 AKNAD1 AKR1B15 AKT1 ALB ALDH3A1 ALDH3A2 ALDH3B2 ALDH7A1 ALG5 ALPI ALPK1 ALPP ALS2CL AMH AMPD2 ANKFN1 ANKRD2 ANKRD30A ANKRD36B ANKRD40CL ANKUB1 ANXA1 ANXA3 ANXA9 AP2A2 AP3S2 APOA1 APOA2 APOA5 APOBEC3H APOH AQP5 AQP8 AR AREG ARHGAP23 ARHGAP33 ARHGDIG ARSH ART3 ART4 ASB10 ASB5 ASB7 ASIC4 ASPHD2 ASPRV1 ATF1 ATG4C ATP10B ATP1A4 ATP23 ATP2B1 ATP4A ATP4B ATP6V0D1 ATP6V1E2 ATP6V1G1 ATP8B1 ATRIP ATXN2L ATXN7L1 AURKA AVPR2 AXIN1 AZI2 B3GALT5 BAALC BBIP1 BCKDHB BCL2L14 BECN1 BEGAIN BET1L BFSP2 BICRAL BLK BMP10 BPIFA2 BPIFB2 BPIFB4 BPIFB6 BRSK1 BSN BTBD1 BTBD16 BTF3 BTG1 BTG3 C10orf62 C11orf16 C12orf71 C16orf46 C16orf90 C17orf100 C18orf32 C1QA C1QTNF5 C1S C1orf54 C2orf81 C3orf22 C4B C5AR1 C5orf46 C6orf132 C8A CA6 CABP2 CABYR CACNA1C CACNG1 CALD1 CALML5 CALN1 CAMP CAPN11 CAPN14 CAPN9 CAPSL CAPZA3 CARD14 CARD18 CASZ1 CATSPERB CATSPERQ CBARP CBLC CBY2 CCDC116 CCDC172 CCDC30 CCDC78 CCDC89 CCER1 CCL11 CCL13 CCL14 CCL22 CCL3 CCL5 CCL8 CCN6 CCR4 CCR6 CCR7 CCR8 CCS CCSAP CD14 CD177 CD19 CD1A CD200R1 CD244 CD27 CD300E CD3G CD40LG CD5L CD81 CD86 CDC23 CDC42 CDC42EP2 CDC42EP5 CDH17 CDH5 CDHR2 CDK2 CDX1 CEACAM4 CEL CELA1 CELA2A CELA2B CELA3A CELA3B CELF1 CETN1 CFP CHCHD6 CHCT1 CHD9 CHI3L1 CHI3L2 CHRDL2 CHRNA9 CHRNG CHST5 CIART CILP2 CIMAP2 CIMIP2B CLCA1 CLDN14 CLDN16 CLDN17 CLDN18 CLDND2 CLEC11A CLEC18C CLEC4D CLEC4M CLIC2 CLIP3 CLMB CLPS CLTA CLUL1 CMSS1 CMTM5 CNGB1 CNN2 CNST CNTF CNTRL COA4 COL1A1 COL27A1 COL4A5 CPA1 CPA3 CPA4 CPA5 CPLX3 CPN1 CPNE7 CRABP2 CREBBP CRIP2 CRIPTO3 CRYAB CRYBA1 CRYBA4 CRYBB2 CRYGB CRYGC CSDC2 CSH1 CSMD1 CSNK1E CSRNP3 CST1 CST9L CSTL1 CTDSPL2 CTLA4 CTRB2 CTRC CTSE CTSZ CUBN CUL4B CUZD1 CXCL14 CXCR5 CXCR6 CYFIP2 CYP1A2 CYP27B1 CYP2A7 CYP3A7 CYP51A1 CYP8B1 DAO DAZL DBT DCANP1 DCDC2B DCST1 DDAH2 DDOST DDX31 DDX4 DDX5 DEFA1B DEFB1 DEFB127 DEFB129 DENND2A DENND4B DIAPH1 DIO2 DKK4 DLEU7 DLX4 DNAAF11 DNAH1 DNAH5 DNAI7 DNAJB8 DNMT3L DOLPP1 DPRX DPT DQX1 DRC11 DROSHA DSG1 DSG4 DSPP DTHD1 DUSP21 DUSP28 DUSP29 DYNLT4 ECT2 EDDM3A EDNRA EEF1A2 EFNA1 EGLN3 EHD2 EIF1B EIF5AL1 ELFN1 ELSPBP1 EML6 ENOSF1 ENPP7 ENTPD6 EP400 EPB41L2 EPCIP EPHA3 EPHX1 EPS15 EPS8L3 EPX EQTN ERCC2 ERMAP ETV3L ETV4 EXTL1 F2 FAAH FAAP20 FAM107A FAM110D FAM163B FAM170A FAM170B FAM174C FAM178B FAM180A FAM209B FAM20B FAM241A FAM3D FAM90A10 FARSA FASLG FBLN2 FBXO2 FBXW10B FCER1G FCGBP FCGR3A FCN3 FER1L6 FEZ2 FFAR1 FFAR2 FGF17 FIP1L1 FJX1 FLG2 FLOT1 FLRT1 FOXD2 FOXN1 FOXP3 FOXS1 FRRS1L FSCN3 FSD2 FSTL1 FUOM FURIN FUT6 FXN FXYD4 FYB1 FYN GABRB1 GAGE10 GALNT1 GALNTL6 GANAB GAP43 GAPT GAS2L2 GASK1A GAST GATA1 GCM1 GDF2 GDF9 GEMIN7 GFRAL GGTLC1 GGTLC2 GH1 GHRH GHRL GIMAP4 GIMAP5 GINS4 GIPC2 GIPC3 GJA8 GJB4 GJB5 GJC1 GKN2 GLI2 GLRX3 GLT1D1 GLYAT GMCL2 GML GNAT2 GNG13 GNPAT GNPNAT1 GOLGA4 GOLGA8B GP9 GPHA2 GPIHBP1 GPLD1 GPNMB GPR151 GPR152 GPR153 GPR161 GPR17 GPR3 GPR31 GPR35 GPR45 GPR52 GPR61 GPR75 GPRC6A GPT GPX2 GPX7 GRAMD1A GRAP GRB7 GRIK4 GRINA GRIP1 GRK7 GRM4 GRN GSDMA GSDMB GSE1 GSKIP GSR GSTT1 GTSF1 GUCA1C GUCA2A GUCY1A1 GUCY1A2 GYG1 GYPB GZMB GZMH H1-10 H1-7 H1-8 H2AC1 H2AC17 H2BC1 H3-3A H3-5 HAVCR2 HBB HDDC3 HEATR4 HEATR9 HECTD4 HELQ HES6 HES7 HESX1 HIGD1C HIPK4 HLA-DMA HLA-DMB HLA-DOA HMSD HNF1A HNF4A HNRNPC HOXB1 HPD HPGDS HPR HPX HRH1 HS3ST4 HSD11B1 HSD17B13 HSDL2 HSH2D HSPA12B HSPA8 HTN3 HTR3C HTR3D HTR3E HTRA4 HTT ICAM3 ICOS IDUA IER3 IER5 IFIT1B IFITM1 IFITM5 IFNA7 IFT81 IFTAP IGF2BP2 IGF2R IGFALS IGFBP4 IGFL3 IGFLR1 IGIP IGSF10 IL11 IL1RN IL31 IL32 IL38 IL40 IL4R IL5 IL5RA INA INAFM1 INHBC INSL3 INSL5 INSL6 INTU IQCF6 IQSEC3 IRAG1 IRS2 IRX5 ITGA10 ITGB1BP2 ITLN1 ITLN2 ITPR3 JAML JPH2 JSRP1 KANK4 KARS1 KBTBD6 KCNAB1 KCNH2 KCNJ1 KCNJ14 KCNK16 KCNK18 KCNK5 KCNMB3 KCNQ2 KCNV2 KCTD17 KCTD4 KDF1 KEL KHDC1L KIF2B KIR2DL3 KIR2DS4 KIR3DL1 KIZ KLF1 KLF12 KLF17 KLHL30 KLHL33 KLK2 KLK3 KLKB1 KNCN KRABD2 KREMEN1 KRT13 KRT14 KRT16 KRT2 KRT26 KRT31 KRT35 KRT37 KRT38 KRT40 KRT72 KRT73 KRT79 KRT80 KRT82 KRT86 KRTAP10-6 KRTAP10-7 KRTAP10-8 KRTAP11-1 KRTAP12-4 KRTAP17-1 KRTAP19-3 KRTAP2-1 KRTAP2-2 KRTAP3-2 KRTAP4-11 KRTAP4-4 KRTAP5-11 KRTAP5-9 KRTAP7-1 KRTAP9-2 KRTAP9-3 KXD1 L3MBTL1 LAMB3 LAMB4 LANCL2 LAPTM5 LARGE2 LARP1 LARS2 LCE3D LCE6A LCN12 LCN15 LCOR LCT LDHAL6B LEFTY1 LEMD1 LENG9 LEPROT LEUTX LGR6 LILRA1 LILRA4 LILRB1 LILRB2 LILRB3 LILRB4 LIM2 LMF2 LMOD2 LNX1 LOC391322 LOXL1 LPAR4 LPAR5 LPO LRFN4 LRMDA LRP5 LRP8 LRRC18 LRRC2 LRRC49 LRRC70 LRRC73 LRRN4CL LRTM1 LTB LUZP1 LY6G5B LY6G6C LY6K LY96 LYG1 LYVE1 LYZL2 LZTS1 MAB21L3 MACROD1 MAEL MAFA MAGEA12 MAGEA4 MAGEC2 MALL MAMDC4 MAP3K7CL MAP4K5 MARCO MAS1 MAS1L MASP2 MATR3 MBD2 MBP MC3R MCHR1 MCMBP MCRIP2 MDFIC MEAF6 MEAK7 MEOX1 MEP1A METAP1D METRN METTL27 MFAP3 MGAT3 MGAT4C MGP MID1 MIP MISP MITD1 MKRN3 MMEL1 MMP1 MMP19 MMP26 MMRN2 MOBP MOGAT3 MOGS MORC1 MPHOSPH9 MPP4 MPV17 MRAS MRGPRE MRGPRX4 MRO MRPL24 MRPL33 MRPL34 MRPL40 MS4A13 MS4A2 MSH4 MSMB MSMP MST1R MT1M MUC17 MUSK MUSTN1 MYBPC3 MYEOV MYH4 MYH7B MYL7 MYO15A MYO18A MYO1A MYOC MYOG MYOZ2 NAA11 NAALADL1 NACA2 NANOS1 NCAPD2 NCEH1 NCF4 NCKAP1L NDST2 NDUFAF1 NDUFB10 NDUFB4 NEB NECTIN1 NELFE NETO1 NEU4 NEURL1 NEXN NFYC NHERF2 NINJ2 NLRP10 NLRP12 NLRP7 NLRX1 NME8 NOS2 NPAP1 NPL NPR3 NPVF NPW NR1I3 NR5A2 NRL NSD1 NTN3 NUDT10 NUDT14 NUGGC NXF3 OAS3 OAT OAZ3 ODF1 OGFOD3 OLAH OLFML3 OOEP OPN1LW OR10A3 OR10A5 OR10G4 OR10H2 OR10P1 OR10V1 OR10W1 OR10Z1 OR1A1 OR1D2 OR1K1 OR2A1 OR2B11 OR2C3 OR2T11 OR2T29 OR2T5 OR2V2 OR3A1 OR3A2 OR3A3 OR4M1 OR4N4 OR51A2 OR51E1 OR52B4 OR52B6 OR52K2 OR52W1 OR56A5 OR5A1 OR5A2 OR5AU1 OR5H14 OR5H15 OR5H6 OR6B2 OR6B3 OR6T1 OR6X1 OR8B4 OR8B8 OR8S1 OR8U1 OR9A4 ORC6 ORM1 OSBPL5 OSGEPL1 OTC OTOA OTOR OVCH1 OXER1 P2RY10 P2RY4 P4HA3 PACRG PACSIN2 PADI1 PALM2AKAP2 PANX3 PARD3 PARP10 PASD1 PATE1 PCDHB2 PCMT1 PCSK2 PCYT2 PDCD2L PDCL2 PDE1A PDE4C PDE6H PDILT PDPR PDZK1 PEAK3 PEBP4 PECAM1 PER1 PGA3 PGA5 PGBDF PGC PHKG1 PHLDB1 PHYHIP PIGB PIGL PIRT PIWIL2 PKDREJ PKLR PKP3 PLA1A PLA2G4D PLA2G4E PLAC8L1 PLAT PLCB3 PLCB4 PLD4 PLEKHG6 PLIN1 PLP1 PLPBP PLTP PMEL PNLDC1 PNLIPRP1 PNLIPRP3 PNMA5 PNO1 POLR3B POLR3D POM121L12 POMK POPDC2 POTEC POTED POTEM POU5F1 PPARGC1B PPEF2 PPP1R13B PPP1R14B PPP1R16A PPP1R1C PPY PRAG1 PRAM1 PRAME PRAMEF20 PRAP1 PRB3 PRCD PRG4 PRH2 PRM2 PRND PROCR PROM2 PRR21 PRR22 PRRG1 PRSS1 PRSS21 PRSS38 PRSS53 PRSS55 PRX PSCA PSG9 PSMA5 PSMD3 PSMD8 PSMF1 PSORS1C1 PSORS1C2 PTAFR PTGIR PTGR3 PTH PTH1R PTK2 PTP4A1 PWP1 PXDNL RAB25 RAB9B RAC2 RAD23A RAP1GDS1 RAPGEFL1 RAPH1 RARS2 RASGEF1A RASL10B RASL11A RASSF4 RAVER1 RBBP8 RBM44 RBM46 RBM47 RBM7 RBP2 RDH16 REC114 RESF1 RFPL2 RGS3 RHCE RHD RHO RHOBTB2 RHOH RHOJ RHOT2 RIMS1 RIPOR3 RLN3 RNASE1 RNASE10 RNASE11 RNASE12 RNASE13 RNASE8 RNASE9 RND1 RNF11 RNF111 RNF113B RNF13 RNF182 RNF186 RNF212 RNF213 RNF40 RNH1 RPL10L RPL17 RPL26 RPL28 RPL3L RPS6KL1 RRAGA RRM2 RRP12 RRP1B RTL6 RTP4 RUNDC3A RUSC2 RXFP1 RYR1 S100A14 S100A16 S100A2 S100A5 S100B SACK1A SACK1C SACK1D SAP30BP SBSN SCAF1 SCD5 SCGB1C1 SCGB1D1 SCGN SCN4A SCT SDCCAG8 SDHAF1 SDR16C5 SDR9C7 SEBOX SEC22A SELENBP1 SELENOP SELP SEMA4A SEMA4G SEPTIN4 SERPINA12 SERPINA4 SERPINA6 SERPINB5 SERPINB7 SERPIND1 SERPINF2 SFTPB SFXN1 SGCA SGK2 SH2D7 SH3TC1 SHANK1 SHBG SHPRH SIGLEC1 SIGLEC11 SIGLEC14 SIGLEC16 SIGLEC7 SIGLEC9 SIM2 SIPA1 SIRPB1 SIRPD SIRPG SKOR1 SLAMF1 SLC10A2 SLC13A1 SLC13A2 SLC16A1 SLC16A11 SLC17A2 SLC22A12 SLC22A16 SLC22A23 SLC22A24 SLC22A6 SLC25A1 SLC25A34 SLC25A38 SLC27A1 SLC27A5 SLC28A1 SLC2A5 SLC2A7 SLC35A3 SLC35G5 SLC36A3 SLC39A10 SLC39A5 SLC39A8 SLC41A1 SLC45A1 SLC46A3 SLC47A2 SLC51A SLC5A10 SLC5A12 SLC5A2 SLC67A2 SLC6A12 SLC6A9 SLC8A2 SLC9C2 SLCO6A1 SLFN12L SLFN14 SLFNL1 SMARCA4 SMCO2 SMR3B SMTNL2 SMYD1 SNAI3 SNAPC2 SNED1 SNX21 SNX29 SOFU1 SOHLH2 SORBS2 SORD SOSTDC1 SOX10 SPACA1 SPACA7 SPACDR SPATA19 SPATA22 SPATA3 SPATA45 SPATA9 SPDYC SPEM1 SPEM2 SPEN SPINK14 SPINK9 SPMIP3 SPMIP8 SPMIP9 SPRR3 SPRR4 SPTBN5 SPTLC3 SPX SPZ1 SRSF2 SSC4D ST6GALNAC4 ST8SIA5 STAB2 STAC3 STAP2 STAR STARD5 STAT1 STH STK24 STK32B STMN2 STOM STON1-GTF2A1L STRA8 STRADA STRAP STYK1 SULF1 SULT1C4 SUSD1 SYCE1L SYNE3 SYNPO2L TAAR2 TAAR6 TAC4 TACC1 TACR2 TAFA3 TAGAP TAS2R10 TAS2R30 TAS2R38 TAS2R4 TAS2R40 TAS2R42 TAS2R60 TAS2R7 TBC1D26 TBC1D28 TBC1D3 TBC1D32 TBC1D3C TBX19 TCF20 TCF23 TCHHL1 TCP10L TDRD3 TDRD5 TDRD6 TDRD9 TEAD3 TEDDM1 TENM2 TENT5A TERB2 TESMIN TET1 TEX101 TEX13B TEX35 TFF1 TFF2 TFF3 TGM1 TGM3 TH THAP3 THPO TIAM2 TIGAR TIGD1 TIMELESS TINAG TKTL2 TLCD5 TLE2 TLR10 TLR5 TLX1 TM4SF19 TM4SF20 TMC2 TMC3 TMEM102 TMEM119 TMEM121B TMEM125 TMEM130 TMEM138 TMEM145 TMEM167A TMEM170A TMEM190 TMEM200A TMEM213 TMEM219 TMEM220 TMEM250 TMEM41A TMEM70 TMEM72 TMEM79 TMEM89 TMEM9 TMEM97 TMEM9B TMPRSS11B TMPRSS4 TMPRSS5 TMPRSS9 TNFAIP2 TNFRSF11B TNFRSF13B TNFRSF17 TNFRSF1B TNFRSF25 TNFRSF9 TNFSF15 TNFSF18 TNIP2 TNNC2 TNNT1 TNNT2 TNS3 TNS4 TOGARAM2 TOPAZ1 TP53AIP1 TPM3 TPPP2 TPSAB1 TPSD1 TPTE TRAF3IP2 TREH TRIM10 TRIM17 TRIM51 TRIM66 TRIM69 TRPV1 TRPV3 TRPV6 TSBP1 TSEN15 TSGA10IP TSGA13 TSHZ2 TSPAN16 TSPAN2 TSPO2 TSPYL6 TSSK1B TSSK2 TSSK4 TTC7B TTC8 TTLL8 TTR TUBA3C TUBB1 TXK TXN2 TXNRD3 UAP1L1 UBA7 UBE2L3 UBE2QL1 UBE3D UBIAD1 UBP1 UBXN6 UCN2 UCP3 UGT1A6 UGT2B15 UMODL1 UNC5A UNC5CL UPP2 USE1 USP1 USP47 USP5 USP50 UST UTP14C VASN VIL1 VILL VKORC1L1 VNN1 VPS13A VTCN1 VWDE VWF WASHC3 WDR49 WDR6 WDR82 WFDC10B WFDC5 WHAMM WHRN WWOX XIRP1 XPNPEP2 YAF2 YIPF5 YPEL4 ZAR1L ZBED2 ZBED5 ZBED8 ZBTB34 ZBTB7C ZC2HC1A ZC2HC1B ZC3H7A ZC3HC1 ZCCHC10 ZCCHC8 ZDHHC8 ZFAT ZFP14 ZFP36L1 ZFP37 ZFYVE28 ZG16 ZNF157 ZNF217 ZNF300 ZNF320 ZNF337 ZNF346 ZNF354C ZNF358 ZNF407 ZNF439 ZNF469 ZNF491 ZNF506 ZNF507 ZNF534 ZNF541 ZNF550 ZNF556 ZNF609 ZNF699 ZNF705G ZNF713 ZNF727 ZNF735 ZNF789 ZNF860 ZNF875 ZNHIT1 ZPBP ZRANB1 ZSCAN1 ZSCAN10

Column: mmc16.xlsx-LGG-Var2
Caption: Table S15. DNA methylation changes of mRNA in the high CPI group across TCGA 33 cancer types, related to Figure 5
Genes (75): AGBL1 ARHGAP44 BARHL2 BMP3 C10orf53 C1QL1 C21orf91 CARD16 CBLN1 CBLN2 CCSER1 CFTR CHODL CLVS1 CNDP2 CNTNAP2 COMMD4 DOK6 DPP10 DTHD1 ELOVL4 ETS1 EXO5 FAAH FAM107A FERMT1 GATA6 GDNF GPR83 HCN1 HOXC4 HPDL HTR5A ISL1 ISM1 JAZF1 KALRN KCNA4 KCTD14 KHDRBS2 KRTAP4-8 LRFN5 LRTM1 MACROD2 MAMDC2 MIPOL1 MLIP MSX2 MYOCD NKX6-1 NR2F2 NYNRIN ODAPH OR10S1 OSBPL9 PCSK2 PRKCB RIMS2 RUNDC3B S100A4 SELENOP SLC10A6 SLIT2 SNCA SOX6 SOX8 ST6GALNAC3 TBC1D21 VSTM2A WSCD2 ZFP69 ZNF135 ZNF492 ZNF695 ZSCAN1

Column: mmc16.xlsx-LIHC-Var2
Caption: Table S15. DNA methylation changes of mRNA in the high CPI group across TCGA 33 cancer types, related to Figure 5
Genes (355): ABAT ABCB11 ABCC4 ABCG5 ABHD14A ACOX2 ACR ACSL3 ACSL5 ACSS1 ADH4 ADHFE1 ADRA1A ADTRP AGER AKAP3 ALDH1L1 ALKBH7 ALS2CL ANKLE1 ANKS1A ANPEP AP4B1 APLNR APOC2 APOC4 APOL2 AQP10 ARFIP2 ARHGAP27 ARHGEF2 ARK2C ARMH3 ARRB1 ARRDC5 ASAH2B ASB12 ASGR1 ASGR2 ASPA ASPDH B4GALT1 BAIAP2L1 BATF BCL10 BEST1 BGLAP BMAL2 BOLA2 C10orf95 C1orf226 C5AR1 C6orf132 CA5A CALML4 CAPN12 CASS4 CAV2 CBLC CBY3 CCDC50 CCL14 CCL22 CCND1 CDC42BPG CDH9 CDK5RAP2 CDK6 CENPT CFAP20 CHD3 CHRD CLDN15 CLEC4A CLIC3 CNR2 COLQ COMMD7 COQ4 CPLANE1 CRP CSNK1E CST7 CTSA CTSZ CUL5 CX3CL1 CYP2J2 CYP4F12 CYP4F22 DAB1 DCSTAMP DCXR DDHD1 DDR1 DNASE1L1 DNASE1L3 DOLPP1 DPF1 DQX1 DSG2 ECPAS EDAR ELK4 ENGASE EPHX1 ERICH5 ETV2 EZH2 F12 F5 FAM186A FASTK FAT4 FBXO10 FITM1 FMN1 FSD2 FTCD FUT3 FXN GASK1A GATA4 GDPD3 GDPD4 GEMIN7 GET4 GFRA1 GIT1 GLRX GMFB GNG12 GNLY GP1BA GP5 GPD1 GPR62 GPR84 H3C11 H3C8 HAT1 HDDC3 HDHD5 HECTD4 HLA-DOB HPR HPX HRC HYAL1 HYLS1 ICAM2 ICAM4 ICOSLG IFFO1 IFNGR2 IGF2 IL17RE IL1B IL23A IL2RG INAVA INPP1 ITGA2 ITGB1BP2 ITGB2 KCNE2 KDM2B KIAA0319L KIAA1143 KIF21B KIF25 KLHL20 KRT80 LCN12 LDHD LGALS3 LIF LIME1 LITAF LMNA LOC728743 LRP5 LSMEM2 LTB4R2 LYPD1 MARK4 MASP1 MBLAC1 MEOX2 METTL24 MFSD6 MGAT4C MPDU1 MRPS15 MUC20 MVB12B MYL12A MYL9 MYLK NAT1 NAT8 NAV2 NBAS NCOA7 NDST2 NDUFAF1 NEIL1 NFAT5 NFYB NOTCH2 NOXO1 NPPA NPR2 NR1I3 NUP210 OAS3 OCSTAMP OGFOD1 OPN1SW OR13D1 OR1K1 OR4N2 OR4N5 OR5H1 OSGIN1 OSGIN2 OXER1 P2RY4 PAPPA2 PATJ PCBD2 PHYHD1 PKP4 PLA2G4E PLEKHA4 PLEKHN1 PLEKHS1 PLGLB2 PLPP3 POLR3GL PPCS PPIF PPP1R18 PPP1R27 PRB2 PRG4 PRKAR1B PRTN3 PSAT1 PSTPIP2 PTK6 RAB34 RAET1E RANBP3L RASL11A RCBTB2 RCCD1 RDH16 RHBDF1 RILP RIT1 RPAP3 RTL3 RTN3 RTP3 RXFP4 S100A16 S100A2 SARDH SCLT1 SDR9C7 SEC31B SELENOH SERPINA11 SERPINA3 SERPINC1 SERPINF2 SFN SFXN5 SH2B2 SH3RF1 SH3TC2 SHROOM3 SIRPA SLAMF7 SLC14A1 SLC1A5 SLC22A3 SLC25A45 SLC29A4 SLC38A7 SLC4A1AP SLC5A10 SLC7A5 SLC9A8 SLCO2B1 SLURP1 SMARCD2 SMPD4 SPINK7 SPRY4 SSPN STMN4 STUB1 SYNGR2 SYTL1 TAC4 TAS1R3 TBCK TCIM THOC6 THPO THSD1 TIMM22 TIPE2 TKFC TLR1 TM4SF5 TMCC1 TMCO6 TMEM125 TNFRSF1B TNFSF15 TNFSF8 TNIP2 TOMM40L TRIM6-TRIM34 TSPAN14 TTC36 TUT4 TYRO3 UBE2S UBXN8 UCP3 UNC13D UNC93B1 USP11 UTP11 VAMP8 VSNL1 VWCE WFIKKN1 YJEFN3 ZBTB47 ZCCHC14 ZCCHC8 ZDHHC8 ZFR ZNF148 ZNF276 ZNF512B ZNF513 ZNF564 ZNF655 ZNRF2

Column: mmc16.xlsx-LUAD-Var2
Caption: Table S15. DNA methylation changes of mRNA in the high CPI group across TCGA 33 cancer types, related to Figure 5
Genes (205): ABR ACOXL ADH6 AGT AKT1 ALS2CL ANGPTL1 ANXA9 ASZ1 AXIN2 B3GALT5 BATF2 BCL2L14 BCL9L BTBD18 C10orf71 C10orf95 C16orf89 C1S C2orf66 C4BPA CALHM3 CALML5 CARD14 CASTOR2 CBLC CCDC88B CCKAR CD81 CDH9 CELF2 CFAP95 CHCT1 CLDN8 CPB2 CRACD CRISP2 CSF3 DDR1 DENND2D DNAAF11 ELMO3 FAM177B FERD3L FGA FGF20 FGFBP1 FILIP1 FNDC7 FRMD4A FXYD4 GALNT15 GCNT2 GDPD3 GLP2R GLTPD2 GPR88 GPT GRB14 GSTM3 GUCA2A H2AC1 HABP2 HAL HAO1 HAO2 HDDC3 HKDC1 HMBS HMGCS2 HSD17B2 HSF4 HSPB9 INAVA ISG20 ITGB6 KCNJ1 KIAA0040 KIFC3 KLB KRT13 KRTAP1-1 KRTAP13-2 KRTAP19-3 KRTAP19-4 KRTAP25-1 LAMB3 LDB2 LDHD LGALS8 LPL LRP2BP LRP5 MAPK13 MAT1A MBLAC1 MFAP4 MFSD6L MIA2 MINK1 MLN MMP10 MPST MRGPRE MS4A15 MSLN MT1M MYLK3 NCOR1 NDUFB10 NECTIN4 NLRX1 NTMT2 NTSR2 NUAK2 OLFM4 OPN5 OR2T4 P2RX7 PABPN1L PAQR7 PCSK9 PDGFRB PLAAT4 PLEKHG7 PMFBP1 PNLIPRP1 PPARGC1A PPFIA4 PPP1R16A PPP2CB PPT2 RAB25 RABEP1 RAET1E RARB RASL11A RBM47 RHOBTB2 RILP RIPK3 RND3 RNF213 RNFT2 RPH3AL S100P SAG SCEL SCG5 SCNN1A SDR16C5 SERPINB3 SERPIND1 SFTA2 SFTPD SH2D4A SIRAL2 SLC14A1 SLC17A1 SLC18A2 SLC22A13 SLC25A18 SLC35G6 SLC38A4 SLC44A4 SLC4A9 SLC51B SLC67A1 SLC6A13 SLC6A18 SLC7A2 SNED1 SOD3 SPINK13 SPIRE2 SPOCD1 SST ST6GALNAC1 STAB1 STAR STN1 SUSD2 TAF4 TASOR TAX1BP3 TGM5 TINAG TLR1 TMED6 TMEM252 TMEM72 TMPRSS13 TMPRSS4 TREM1 TRIM69 TSPAN8 UBXN4 UCN3 URAD USH2A VARS2 VEPH1 WDR41 ZBTB22 ZNF710

Column: mmc16.xlsx-LUSC-Var2
Caption: Table S15. DNA methylation changes of mRNA in the high CPI group across TCGA 33 cancer types, related to Figure 5
Genes (25): ACCSL ARHGAP32 C1orf87 CEACAM18 CMTM3 EGR4 GOLGA6D GRIP1 HLF IFTAP IL36G LACTB MFAP4 MRPS22 MTAP NKIRAS2 OR9Q2 OSM PPIG RPS7 SIAH3 SPANXA2 SPP2 UBE4A ZBTB22

Column: mmc16.xlsx-OV-Var2
Caption: Table S15. DNA methylation changes of mRNA in the high CPI group across TCGA 33 cancer types, related to Figure 5
Genes (884): A2M AAK1 AAMDC ABCB4 ABCF2 ABHD3 ACBD6 ACRBP ACTR10 ACVR2A ACY3 ADAM10 ADCK2 ADCY3 ADCYAP1R1 ADGRG2 ADGRG6 ADGRL1 AFAP1L1 AHR AKAP8L ALG3 ALKBH5 AMIGO3 ANKFN1 ANKRD35 ANKRD40CL ANKRD54 AP1M1 AP2M1 AP4B1 APCS APEH APOLD1 APP AR ARF1 ARFGEF1 ARHGAP6 ARID1A ARL8B ARMCX3 ARMCX6 ASAH1 ASB7 ASPM ATAD2 ATN1 ATOH1 ATP13A3 ATP5MC2 ATP6V0E2 ATP6V1B2 ATP8B3 ATXN7 AVPI1 BABAM1 BAMBI BBS2 BCKDHB BCL2L10 BCL7B BCL7C BCOR BECN1 BEND3 BEX5 BHLHE41 BICDL1 BKGD BLMH BLOC1S2 BMF BNIP1 BNIP3L BRD2 BRD3 BRIP1 BTG3 C11orf71 C12orf56 C14orf39 C1QC C20orf96 C22orf15 C2orf15 C2orf80 C3orf70 C8orf33 C8orf58 C8orf74 C9orf153 CACNB1 CACNG3 CAMSAP2 CAMSAP3 CAPN10 CARNS1 CAVIN2 CBR3 CBX2 CC2D1B CCAR2 CCBE1 CCDC117 CCDC124 CCDC184 CCDC40 CCDC63 CCDC85A CCL27 CCNL1 CD248 CD300E CD300LB CD70 CDC42EP2 CDC73 CDH10 CDH2 CDH5 CDIN1 CDK13 CDK5 CDKL5 CDRT4 CEL CENPN CEP295 CEP57L1 CEP85 CFAP144 CFAP20 CHCHD1 CHCHD2 CHCHD4 CHERP CHIT1 CHPF CHRAC1 CHRNA6 CHRNG CHSY3 CHURC1 CIART CLCN7 CLEC14A CLIC4 CLK3 CLSTN3 CLXN CNKSR3 CNNM4 CNPY1 COL4A5 COMMD5 COMT COQ3 CORO1B COX7B2 CPNE5 CPXM1 CRK CRYGS CSF1 CSF2RB CTNS CTXN1 CUL1 CUTA CYB5R2 CYBC1 CYBRD1 CYP26A1 CYP2F1 CYP2U1 CYRIA DCAF13 DDIAS DDX11 DEF6 DEFA3 DEGS1 DENND5B DET1 DGKQ DHRS13 DHX33 DIRAS2 DLAT DMKN DNAH11 DNAJC19 DNAJC24 DNAJC5B DOCK5 DPF3 DPM3 DSC2 DSEL DTNA DTNB DUSP29 DUXA ECM1 EDEM3 EEF1AKMT1 EEF2KMT EFCAB6 EFNB2 EHD2 EHD3 EIF2S1 EIF4G1 ELAVL2 ELK3 ELMO2 ELMOD1 ELOB ELP2 ELP5 EMC6 EML1 ENGASE ENO2 ENTPD4 ERI1 ERO1B ESD ESYT2 EXD3 EXO1 EXTL3 FAHD2B FAM168B FAM170A FAM32A FAM91A1 FANCI FBF1 FBLN7 FBXL19 FBXL6 FBXO16 FBXO21 FBXW9 FCGR3A FCHSD2 FECH FERD3L FGF19 FKBP8 FLCN FOXA3 FOXD1 FOXD3 FOXD4L1 FOXH1 FOXJ2 FOXK1 FRMD8 FZD6 GAA GAB2 GABRA3 GABRB3 GALK2 GALNT7 GAREM1 GAS1 GAS7 GATA6 GET1 GFI1B GGACT GGTLC2 GJC3 GK GLA GLIPR1L2 GLT8D2 GLYAT GLYATL2 GLYCTK GMPR GNRH1 GOLGA6L6 GPAA1 GPALPP1 GPHRB GPM6B GPR108 GPR39 GPS1 GPX6 GRM5 GRTP1 GSN GTF2A2 GTF2E1 GTF2IRD1 GTF3C5 GTF3C6 GUCY1A1 H1-2 H2AC19 HAL HAPLN3 HAT1 HAUS5 HBG1 HBG2 HCN3 HDAC1 HDAC7 HEPHL1 HEY1 HFE HIBADH HIGD1C HIPK4 HLA-DPB1 HMGN1 HMGN3 HOPX HORMAD2 HOXD3 HSD17B2 HSD3B7 HSH2D HSPA1A HSPBAP1 HSPH1 HTR3A HYCC1 HYI IDH1 IER2 IFI44 IFNGR1 IFT46 IFT81 IGF2BP3 IGFBP1 IKZF5 IL12A IL12RB1 ILDR1 INCENP ING4 INSYN2A INTS10 INTS9 IPO5 IQCB1 IRF6 ISL2 ITGA9 ITGB6 ITPKB JPH2 JUND KANSL1L KATNB1 KBTBD11 KCNA1 KCTD9 KDSR KIAA2013 KIF14 KIF15 KIF21A KIF23 KIFC2 KIN KIRREL1 KLC2 KLF11 KLHL14 KLHL25 KLHL26 KLHL42 KLHL7 KLK3 KRT15 LAMA5 LAMP1 LARP1B LAT LCMT1 LCP2 LDHA LEF1 LEFTY2 LGALS4 LIAT1 LIMA1 LIN7B LMCD1 LNPK LRCH2 LRRN2 LSM4 LSM6 LTV1 LYST MAFF MAGEF1 MALT1 MAN1A2 MANBAL MAP3K13 MAPK3 MAPK4 MCM2 MCM5 MCM8 MCMDC2 MCRIP2 MCUB ME1 MED17 MEDAG MEFV METTL24 METTL2B MFAP1 MFGE8 MFHAS1 MFSD12 MID2 MLC1 MLH3 MLYCD MMP26 MOCOS MOV10 MOXD1 MPC1 MPHOSPH6 MRGPRX3 MRI1 MRPL3 MRPL4 MRPL54 MRPL55 MRPS6 MS4A1 MS4A2 MT1E MT1X MTDH MTERF4 MTHFD2L MTMR11 MTMR9 MTOR MTRF1L MUC15 MUC6 MYBL2 MYO15B NAA10 NACC2 NARS2 NAT2 NBL1 NCAN NCK2 NCOA7 NDUFA5 NDUFS5 NDUFS8 NDUFV3 NEDD4L NEIL2 NEK7 NEMP2 NFAM1 NFATC4 NGFR NKIRAS2 NKX2-2 NKX2-6 NKX3-1 NME1 NMRK2 NOM1 NPC1 NPEPPS NQO2 NR2F6 NR5A1 NT5C2 NTPCR NUAK2 NUBPL NUDT14 NUP54 NUP93 OASL OCRL ODF2 OLFM2 OMA1 OOSP2 OR10A2 OR10H3 OR10Z1 OR14J1 OR2AG1 OR2D3 OR51A2 OR51A7 OR51S1 OR52E2 OR52K1 OR5P2 OR6A2 OR6P1 OR6Y1 OR7G3 OR8B8 OSR2 PADI4 PAQR7 PARD3 PBX4 PCBP4 PCLAF PCSK9 PDIA5 PDS5A PDXDC1 PEG3 PERP PEX12 PGBD4 PGCKA1 PGLS PHAF1 PHB2 PIGB PIGN PIGS PIK3R4 PILRB PIP4P2 PITHD1 PKN1 PLA2G2E PLA2G3 PLAAT5 PLD1 PLEKHG1 PLPP4 PLXDC2 PLXNA1 POGLUT1 POLG POLR1C POLR2H POLR2I POLR2K POLR3C POLR3D POLR3E POP1 PPFIBP2 PPP1R2B PPP2R2B PPP2R2D PPP4C PPP4R2 PPP6R1 PRB1 PRDM1 PRDX2 PRKCI PRMT7 PRPSAP1 PRR12 PRR18 PRR3 PRRG1 PRRG3 PRTG PSD3 PSMB7 PSME3IP1 PSMF1 PSMG3 PSPH PSPN PTGES2 PTK7 PTPN13 PTPRA PURG PUSL1 PVALB PYCR3 PYHIN1 QRSL1 R3HDM2 RAB18 RAB28 RAB3A RAB3GAP1 RAB3IL1 RABEP2 RAC3 RAD1 RAD54B RALGDS RAN RARRES1 RASL11B RAVER2 RB1CC1 RBM25 RBM39 RCAN1 RCOR3 RDH10 RETREG1 RETREG3 REV1 REXO2 RFC1 RFTN1 RFX8 RGMA RGPD2 RGPD5 RHBDD1 RHBDL1 RHOBTB2 RICTOR RIGI RIMKLA RINT1 RMC1 RND2 RNF122 RNF125 RNF126 RNF13 RNF182 RNF185 RNF208 RNF212 ROCK1 ROPN1B RP9 RPAP3 RPL21 RPL3 RPRD1A RPS6KL1 RPTOR RRAGC RRAS2 RRM2B RSPO1 RSU1 RTBDN RTF2 RTL8B RTN1 SAMD7 SAMM50 SAP30 SAPCD1 SAPCD2 SARAF SCAMP2 SCG2 SCG3 SCRIB SCRN1 SCYL1 SDC1 SDHC SEMA5B SERPINA7 SETD6 SETX SFXN2 SH2D4B SH3BGRL SH3GL3 SHISA3 SHISA9 SHISAL2A SHKBP1 SHMT2 SIAH2 SIGLEC16 SIRPA SIRT3 SLAIN1 SLC11A1 SLC12A7 SLC17A7 SLC1A3 SLC22A24 SLC25A23 SLC25A37 SLC34A2 SLC35F6 SLC35G6 SLC39A6 SLC50A1 SLC9B1 SLURP1 SLX4 SMAD6 SMARCD1 SMC5 SMTNL1 SMYD2 SNPH SNRPE SNX19 SOWAHB SPATA19 SPATC1L SPATS1 SPDYC SPHK1 SPIDR SPINDOC SPINT2 SPO11 SPOP SPR SPSB2 SPTA1 SRP19 ST3GAL1 ST7L STARD5 STARD7 STEEP1 STK17A STMN1 STOX2 STRN3 SUB1 SULT2B1 SUMF1 SYBU SYPL1 TACO1 TARM1 TATDN1 TBX1 TCEAL3 TCEAL8 TCOF1 TDRD3 TDRD5 TENT4B TET1 TET3 TFAP2B TFAP2D TFAP2E THUMPD2 TIMM8A TLL1 TLR3 TM4SF19 TM9SF3 TM9SF4 TMED4 TMEM121 TMEM127 TMEM161A TMEM165 TMEM185B TMEM187 TMEM192 TMEM217 TMEM223 TMEM225 TMEM252 TMEM67 TMEM72 TMEM81 TMSB10 TNFRSF10B TNFRSF25 TNFSF12 TNFSF9 TNRC6B TOR4A TP53BP1 TPD52L1 TPP2 TPPP TRAF6 TRAPPC1 TRIM13 TRIM2 TRIM37 TRMT2A TROAP TRPM2 TSPAN14 TSPAN6 TSTD2 TTC24 TTC8 TTI2 UBA52 UBE2V2 UBR2 UBR5 UBXN1 UNC93A UNK UQCRC1 USP13 USP17L2 USP33 USP4 VAMP1 VPS8 VSTM2L VWC2 WDR1 WDR20 WDR72 WIPF2 WRN WWP1 XIRP1 XPC XPO7 XPR1 YIPF7 ZBTB10 ZBTB7B ZC3H12C ZC3H14 ZCCHC3 ZDHHC12 ZFP3 ZFP41 ZFP42 ZFPL1 ZFTRAF1 ZFYVE19 ZMYM2 ZMYND12 ZNF24 ZNF250 ZNF280C ZNF302 ZNF32 ZNF395 ZNF397 ZNF449 ZNF552 ZNF57 ZNF592 ZNF646 ZNF669 ZNF682 ZNF706 ZNF707 ZNF737 ZNF76 ZNF778 ZNF782 ZNF799 ZNF816 ZNF843 ZNF844 ZNF93 ZSCAN2 ZSCAN26

Column: mmc16.xlsx-PAAD-Var2
Caption: Table S15. DNA methylation changes of mRNA in the high CPI group across TCGA 33 cancer types, related to Figure 5
Genes (160): ABO ACKR3 ALOX12 ALPK1 AMER3 ARHGAP44 ARPP21 ARSJ ATF3 ATP4B BABAM1 C11orf42 C12orf57 C6orf141 CADM2 CADPS CAV1 CBX5 CD74 CDKN1C CEL CERS4 CHCHD5 CHRAC1 CHRD CHST13 CLDN18 CLGN COCH COL12A1 CRB2 CTSE CWH43 DCAF4 DKK1 DUOX1 DUSP21 EPHA7 FAM13A FAT4 FGF21 FREM2 GALNT16 GET3 GLDN GNA12 GPR85 GPRC5B GREB1L GUCY1A1 GUCY1B1 H2AC13 H2AC16 H3C10 HBA2 HCN1 HCRT HGFAC HMSD IARS1 ILDR2 INHBB IQCK IRS2 ITGB8 KCNJ3 KLF1 KRT222 KRTAP2-4 KRTAP4-3 KRTAP4-4 L3MBTL1 L3MBTL4 LCNL1 LDLRAD4 LGALS7B LMAN1L MGAT2 MOB3C MS4A6E NALF1 NECAB2 NEDD4 NKX1-2 NPC1L1 NPFFR2 NSMCE3 OLFM4 OR10H2 OR51D1 OSGIN1 OSR2 PARP8 PDE6C PLAUR PLCL2 PNP PRDM16 PRKG1 PSD4 PWWP2A QTRT1 RASGEF1A RDH16 RELL1 RGS4 RGS5 RIOK2 RNF145 RNF217 RPTOR SEC14L5 SFRP4 SFRP5 SGTB SHISA3 SIRAL2 SIX2 SKAP2 SLC13A5 SLC16A11 SLC25A40 SLC2A3 SLC30A9 SLC34A3 SLC39A6 SMUG1 SNAP25 SNX15 SORBS3 SOX21 SOX7 SPIRE1 SPTBN2 ST18 ST3GAL5 SYCN TENT5D TFF2 THG1L TMEM132B TNFRSF8 TNRC18 TRA2A TRMT9B TTC9 TTC9C VCAN VGLL3 VSIG2 WBP11 WNT2 WSCD1 XKR5 XPNPEP2 ZIC2 ZNF628 ZNF772 ZNF773 ZNF805
